Paper: PMC3887110
Source: Rummagene, which extracts columns of genes from supplementary tables. Genes are given as human symbols even where the study used another organism, and not in the table's order.

Column: pone.0085851.s010.xls-Sheet0-Symbol
Caption: datasets obtained identified 112 genes commonly dysregulated (downregulated) in all seven inference analysis performed (**Table S6**)  List of commonly dysregulated genes in FOXP1NT-expressing non-GCB-DLBCLs when compared with case 5 expressing FOXP1FL. (XLS)  Click here for additional data file
Genes (98): TGM3, PI3, MYOM3, S100A8, MAB21L4, CKM, KRT78, NRAP, RHCG, STAB1, S100A7, XIRP2, MYL2, CD1E, SPRR2E, TNNI1, TNNC2, MAMDC2, SLN, F13A1, PRSS12, CXCL14, CEACAM6, PPL, ABCG5, S100A9, ACTN2, SCEL, GABRP, MYH2, KRT14, TMPRSS11D, CRNN, HPGD, MUC21, MASP1, TRIM29, CLCA2, DSG3, NCCRP1, SFN, LY6D, S100A14, KRT4, CSRP3, ACTA1, DES, AOC1, SERPINB5, HDC, TCAP, SERPINA9, KRT6B, TNNT3, KRT5, KRT13, DIO2, MB, IVL, MYH7, SPINK5, KRT17, PADI1, MYL1, CEACAM5, LRRN3, SBSN, SPRR1B, MYL11, KLHL41, PERP, ITGA8, TNNT1, SPRR2D, TRDN, SMPX, SPRR1A, MYOM2, TMPRSS11B, DPT, TACSTD2, CALML3, SOSTDC1, SPRR2A, KRT15, FCER1A, KRT6A, C4BPA, KRT19, KRT16, S100A2, IL1RN, SERPINB13, MYBPC1, LCN2, PAX1, A2ML1, SPRR3

Column: pone.0085851.s009.xlsx-Mutated_genes_in_Case5_only-GeneName
Caption: found eight genes (excluding IGLV) affected by non-synonymous mutations and 32 genes with Del3′UTR (**Table S5**)  List of mutated genes in cases 5 with t(3;14)/ IGH-FOXP1. (XLSX)  Click here for additional data file
Genes (35): IMP3, GUCY1A1, DCUN1D4, NRAP, TBC1D5, SATB1, LINS1, TPSB2, RORA, CD3G, ARRB1, BIN1, RASAL3, CDC37L1, HABP2, PSMC5, FKBP15, MPZL3, PXYLP1, HSPB7, ITGA8, TNXB, TMPRSS11B, LTO1, GLCE, GIMAP1, LY6D, APOBR, GOLGA8R, FAM216B, LIMCH1, KLF5, WDFY4, EMB, PRSS12

Column: pone.0085851.s009.xlsx-Mutated_genes_in_Case5_only-Ensembl_geneid
Genes (7): TNXB, KLF5, APOBR, AOC1, TMPRSS11B, GOLGA8R, TPSB2

Column: pone.0085851.s009.xlsx-Gene_Annotation-Symbol
Genes (35): FKBP15, BIN1, GOLGA8R, PRSS12, ITGA8, SATB1, DCUN1D4, LINS1, SERHL2, ARRB1, MPZL3, WDFY4, IMP3, LY6D, PSMC5, RORA, GUCY1A1, TBC1D5, APOBR, PXYLP1, LIMCH1, EMB, GLCE, TNXB, LTO1, HABP2, NRAP, FAM216B, CDC37L1, CD3G, GIMAP1, HSPB7, RASAL3, TMPRSS11B, KLF5
